Paper: PMC9616830 (part 8 of 10)
Source: Rummagene, which extracts columns of genes from supplementary tables. Genes are given as human symbols even where the study used another organism, and not in the table's order.

Column: 42003_2022_4093_MOESM3_ESM.csv--Cao2020_Hematopoietic_stem_cells
Caption: efforts, we performed DE analysis on the eight public scRNA-seq datasets presented in Table **1**  Supplementary Data 1
Genes (15): ALB ARHGAP15 ETV6 HBA2 HBG2 IQGAP2 ITGA4 KCNQ5 MBNL1 MSI2 NKAIN2 NRIP1 RNF220 RUNX1 TAOK3

Column: 42003_2022_4093_MOESM3_ESM.csv--Cao2020_Hepatoblasts
Caption: efforts, we performed DE analysis on the eight public scRNA-seq datasets presented in Table **1**  Supplementary Data 1
Genes (14): AFP AHSG ALB APOA1 APOA2 APOB APOC3 CPS1 GPC3 HBA2 HBG2 IGF2 MT1G TF

Column: 42003_2022_4093_MOESM3_ESM.csv--Cao2020_Horizontal_cells
Caption: efforts, we performed DE analysis on the eight public scRNA-seq datasets presented in Table **1**  Supplementary Data 1
Genes (15): AUTS2 CNTN4 GRIA4 LSAMP MAGI2 NKAIN2 NRXN3 ONECUT1 PCDH9 PTPRD ROBO2 RORB TENM2 THSD7A TNR

Column: 42003_2022_4093_MOESM3_ESM.csv--Cao2020_IGFBP1_DKK1_positive_cells
Caption: efforts, we performed DE analysis on the eight public scRNA-seq datasets presented in Table **1**  Supplementary Data 1
Genes (15): ABI3BP ADAMTS1 B2M CD248 DCN DKK1 HSPB6 IGFBP4 IGFBP5 LUM SERPING1 SYN3 TGM2 TIMP3 VCAN

Column: 42003_2022_4093_MOESM3_ESM.csv--Cao2020_Inhibitory_interneurons
Caption: efforts, we performed DE analysis on the eight public scRNA-seq datasets presented in Table **1**  Supplementary Data 1
Genes (15): ADARB2 ANKS1B CSMD1 FRMD4A GRID2 LSAMP MGAT4C MSRA NKAIN2 NRXN1 NRXN3 SYT1 UNC5C VCAN XKR4

Column: 42003_2022_4093_MOESM3_ESM.csv--Cao2020_Inhibitory_neurons
Caption: efforts, we performed DE analysis on the eight public scRNA-seq datasets presented in Table **1**  Supplementary Data 1
Genes (14): CCSER1 CNTNAP2 CTNNA2 DLG2 DLGAP1 ERBB4 LRRC7 LSAMP NRXN1 NRXN3 PTPRD RBFOX1 ROBO1 ROBO2

Column: 42003_2022_4093_MOESM3_ESM.csv--Cao2020_Intestinal_epithelial_cells
Caption: efforts, we performed DE analysis on the eight public scRNA-seq datasets presented in Table **1**  Supplementary Data 1
Genes (14): APOA1 APOB ARID3A CPS1 FTL LGALS3 MYH14 PCSK5 PDE3A RAB11FIP1 RBP2 SI SIPA1L3 THRB

Column: 42003_2022_4093_MOESM3_ESM.csv--Cao2020_Islet_endocrine_cells
Caption: efforts, we performed DE analysis on the eight public scRNA-seq datasets presented in Table **1**  Supplementary Data 1
Genes (15): CACNA1A CACNB2 CADPS CHGA CPE DSP GNAS KCNMB2 MAFB MEIS2 PCSK1N PLAGL1 PLD3 SST TTR

Column: 42003_2022_4093_MOESM3_ESM.csv--Cao2020_Lens_fibre_cells
Caption: efforts, we performed DE analysis on the eight public scRNA-seq datasets presented in Table **1**  Supplementary Data 1
Genes (12): AUTS2 CRYAB CRYBA1 CRYBA4 CRYBB1 CRYBB2 KIAA1217 LSAMP MDGA2 NHS NRCAM TRPM3

Column: 42003_2022_4093_MOESM3_ESM.csv--Cao2020_Limbic_system_neurons
Caption: efforts, we performed DE analysis on the eight public scRNA-seq datasets presented in Table **1**  Supplementary Data 1
Genes (13): ANK2 CADM2 CNTNAP2 CTNNA2 NRG3 NRXN1 NTNG1 PTPRD RBFOX1 RIMS2 RNF220 SYT1 TENM2

Column: 42003_2022_4093_MOESM3_ESM.csv--Cao2020_Lymphatic_endothelial_cells
Caption: efforts, we performed DE analysis on the eight public scRNA-seq datasets presented in Table **1**  Supplementary Data 1
Genes (15): CD36 EFNA5 HLA-E IGFBP7 LDB2 LYVE1 MAGI1 MMRN1 PPFIBP1 PROX1 RELN STAB2 TFPI TIMP3 VIM

Column: 42003_2022_4093_MOESM3_ESM.csv--Cao2020_Lymphoid_cells
Caption: efforts, we performed DE analysis on the eight public scRNA-seq datasets presented in Table **1**  Supplementary Data 1
Genes (15): ACTB ARHGAP15 B2M BACH2 CD247 CD74 ETS1 HLA-B LCP1 MBNL1 PABPC1 PFN1 PTPRC RIPOR2 SKAP1

Column: 42003_2022_4093_MOESM3_ESM.csv--Cao2020_Megakaryocytes
Caption: efforts, we performed DE analysis on the eight public scRNA-seq datasets presented in Table **1**  Supplementary Data 1
Genes (15): ARHGAP6 DNM3 ITGA2B ITGB3 LIMS1 LTBP1 MED12L PF4 PLEK PLXDC2 PPBP RAP1B RUNX1 THBS1 VCL

Column: 42003_2022_4093_MOESM3_ESM.csv--Cao2020_Mesangial_cells
Caption: efforts, we performed DE analysis on the eight public scRNA-seq datasets presented in Table **1**  Supplementary Data 1
Genes (13): AFF3 COL1A1 DPP6 FLRT2 GPC3 IGF2 KIAA1217 KIF26B MEIS1 MEIS2 NR2F2 PALLD TNC

Column: 42003_2022_4093_MOESM3_ESM.csv--Cao2020_Mesothelial_cells
Caption: efforts, we performed DE analysis on the eight public scRNA-seq datasets presented in Table **1**  Supplementary Data 1
Genes (14): BNC2 C3 COL1A1 COL3A1 CTNNA3 ELN EZR FOS HHIP IGFBP5 PLCB1 SEMA3C SPARC SULF1

Column: 42003_2022_4093_MOESM3_ESM.csv--Cao2020_Metanephric_cells
Caption: efforts, we performed DE analysis on the eight public scRNA-seq datasets presented in Table **1**  Supplementary Data 1
Genes (14): AUTS2 CNTN5 DACH1 EYA1 HMGA2 IGF2 ITGA8 KIF26B MEIS2 NKAIN3 PARD3 PAX2 PTPRG UNC5C

Column: 42003_2022_4093_MOESM3_ESM.csv--Cao2020_Microglia
Caption: efforts, we performed DE analysis on the eight public scRNA-seq datasets presented in Table **1**  Supplementary Data 1
Genes (15): APBB1IP C3 DOCK4 DOCK8 FRMD4A IPCEF1 ITPR2 KCNQ3 MAML2 MEF2C PLXDC2 SFMBT2 SLC8A1 SLC9A9 SPP1

Column: 42003_2022_4093_MOESM3_ESM.csv--Cao2020_MUC13_DMBT1_positive_cells
Caption: efforts, we performed DE analysis on the eight public scRNA-seq datasets presented in Table **1**  Supplementary Data 1
Genes (14): ACTN4 DMBT1 ELF3 EZR FAM13A JUN LIMA1 MYH14 NDRG1 PCSK5 RAB11FIP1 S100A6 TCF7L2 THRB

Column: 42003_2022_4093_MOESM3_ESM.csv--Cao2020_Myeloid_cells
Caption: efforts, we performed DE analysis on the eight public scRNA-seq datasets presented in Table **1**  Supplementary Data 1
Genes (15): AFF3 AOAH CD74 CST3 CTSB FTL HDAC9 HLA-DRA HLA-DRB1 ITPR2 LGMN RBM47 SAMHD1 SLC9A9 SRGN

Column: 42003_2022_4093_MOESM3_ESM.csv--Cao2020_Neuroendocrine_cells
Caption: efforts, we performed DE analysis on the eight public scRNA-seq datasets presented in Table **1**  Supplementary Data 1
Genes (15): ACSL1 ASCL1 CACNA1A CACNB2 CHGA CMIP CNKSR3 CPE GHRL GRP IGFBP5 NRG1 RGS7 RIMS2 SEC11C

Column: 42003_2022_4093_MOESM3_ESM.csv--Cao2020_Oligodendrocytes
Caption: efforts, we performed DE analysis on the eight public scRNA-seq datasets presented in Table **1**  Supplementary Data 1
Genes (14): CADM2 CSMD1 GRID2 KCND2 LHFPL3 LRP1B LRRC4C LSAMP MDGA2 NLGN1 OPCML PCDH15 PCDH9 PTPRZ1

Column: 42003_2022_4093_MOESM3_ESM.csv--Cao2020_PAEP_MECOM_positive_cells
Caption: efforts, we performed DE analysis on the eight public scRNA-seq datasets presented in Table **1**  Supplementary Data 1
Genes (14): CATSPERB CP CXCL14 DLGAP1 GPX3 IGFBP7 MAP3K5 PAEP PAX8 RIMKLB SYNE2 THSD7A UBE2D2 ZBTB20

Column: 42003_2022_4093_MOESM3_ESM.csv--Cao2020_Parietal_and_chief_cells
Caption: efforts, we performed DE analysis on the eight public scRNA-seq datasets presented in Table **1**  Supplementary Data 1
Genes (14): ARHGEF28 ATP1B1 ATP4A ATP4B CLDN18 CLIC6 ESRRG EZR FGD4 IGFBP5 MECOM PSCA RAP1GAP2 SPINK1

Column: 42003_2022_4093_MOESM3_ESM.csv--Cao2020_PDE11A_FAM19A2_positive_cells
Caption: efforts, we performed DE analysis on the eight public scRNA-seq datasets presented in Table **1**  Supplementary Data 1
Genes (14): ADAMTS18 CNTN5 LRRTM4 MAGI2 MEGF10 NRXN3 PCDH7 PCDH9 PPFIA2 PTPRD RALYL RBFOX1 RELN RORB

Column: 42003_2022_4093_MOESM3_ESM.csv--Cao2020_PDE1C_ACSM3_positive_cells
Caption: efforts, we performed DE analysis on the eight public scRNA-seq datasets presented in Table **1**  Supplementary Data 1
Genes (15): ACSM3 ADARB2 ARHGEF3 ATP6V1A CLDN18 DGKI ERBB4 FOXP1 ITPR2 PLCB4 RAB11FIP1 RGS7 SDK1 TPD52 ZBTB20

Column: 42003_2022_4093_MOESM3_ESM.csv--Cao2020_Photoreceptor_cells
Caption: efforts, we performed DE analysis on the eight public scRNA-seq datasets presented in Table **1**  Supplementary Data 1
Genes (14): BAZ2B CADM2 CADPS DACH1 EYS FSTL5 GALNT13 GPC6 MPPED2 NRG1 ROBO2 RORB SYT1 ZNF385B

Column: 42003_2022_4093_MOESM3_ESM.csv--Cao2020_Purkinje_neurons
Caption: efforts, we performed DE analysis on the eight public scRNA-seq datasets presented in Table **1**  Supplementary Data 1
Genes (15): AUTS2 CNTN5 DAB1 DCC DMD EBF1 FOXP2 GRID2 GRIK1 KCNIP4 NPAS3 NRG1 RALYL RORA ZNF385D

Column: 42003_2022_4093_MOESM3_ESM.csv--Cao2020_Retinal_pigment_cells
Caption: efforts, we performed DE analysis on the eight public scRNA-seq datasets presented in Table **1**  Supplementary Data 1
Genes (13): BEST1 COL8A1 ITGAV NBEA NRG1 NRG3 OPCML PARD3B PLD5 SLC38A11 TRPM1 TRPM3 TYR

Column: 42003_2022_4093_MOESM3_ESM.csv--Cao2020_Retinal_progenitors_and_Muller_glia
Caption: efforts, we performed DE analysis on the eight public scRNA-seq datasets presented in Table **1**  Supplementary Data 1
Genes (15): CLVS1 CRB1 DACH1 FOXP2 GALNT13 GPM6A LGR4 LSAMP MSI2 NCAM1 RORB SORCS1 SYT1 TRPM3 ZNF385D

Column: 42003_2022_4093_MOESM3_ESM.csv--Cao2020_SATB2_LRRC7_positive_cells
Caption: efforts, we performed DE analysis on the eight public scRNA-seq datasets presented in Table **1**  Supplementary Data 1
Genes (15): CADM2 CELF2 DLG2 GPM6A LRRC7 MAP1B MEF2C NELL2 NKAIN2 NRG3 PTPRD RBFOX1 ROBO2 SATB2 TUBA1A

Column: 42003_2022_4093_MOESM3_ESM.csv--Cao2020_Satellite_cells
Caption: efforts, we performed DE analysis on the eight public scRNA-seq datasets presented in Table **1**  Supplementary Data 1
Genes (14): CDK6 CLCN5 COL3A1 DLG2 DLK1 IGF2 MATN2 NCOA1 OLFML2A PCDH7 SPARC SPATS2L VCAN VIM

Column: 42003_2022_4093_MOESM3_ESM.csv--Cao2020_Schwann_cells
Caption: efforts, we performed DE analysis on the eight public scRNA-seq datasets presented in Table **1**  Supplementary Data 1
Genes (15): CDH19 COL1A1 COL1A2 DST LRRTM4 MPZ NRXN1 OLFML2A PLP1 RBMS3 SLC35F1 SPARC TIMP3 VIM XKR4

Column: 42003_2022_4093_MOESM3_ESM.csv--Cao2020_Skeletal_muscle_cells
Caption: efforts, we performed DE analysis on the eight public scRNA-seq datasets presented in Table **1**  Supplementary Data 1
Genes (15): ACTA1 ACTC1 CKM IGF2 MYBPC1 MYH3 MYH8 MYL1 MYL11 NEB TNNC2 TNNT3 TPM1 TPM2 TTN

Column: 42003_2022_4093_MOESM3_ESM.csv--Cao2020_SKOR2_NPSR1_positive_cells
Caption: efforts, we performed DE analysis on the eight public scRNA-seq datasets presented in Table **1**  Supplementary Data 1
Genes (15): AUTS2 CNTN5 CNTNAP2 DAB1 DMD EBF1 FOXP2 GRID2 GRIK1 KCNIP4 LINGO2 NRG1 RALYL RORA ZNF385D

Column: 42003_2022_4093_MOESM3_ESM.csv--Cao2020_SLC24A4_PEX5L_positive_cells
Caption: efforts, we performed DE analysis on the eight public scRNA-seq datasets presented in Table **1**  Supplementary Data 1
Genes (14): CCSER1 CNTNAP2 CSMD3 ESRRG FSTL5 GRM3 GRM7 LRRTM4 LUZP2 NALF1 NRG3 NRXN3 PTPRD PTPRK

Column: 42003_2022_4093_MOESM3_ESM.csv--Cao2020_SLC26A4_PAEP_positive_cells
Caption: efforts, we performed DE analysis on the eight public scRNA-seq datasets presented in Table **1**  Supplementary Data 1
Genes (13): CACNB2 CALN1 CNTN5 DPP10 FBXL7 FGF12 GPC6 LRMDA LSAMP PLEKHA5 RALYL TSHZ2 ZBTB20

Column: 42003_2022_4093_MOESM3_ESM.csv--Cao2020_Smooth_muscle_cells
Caption: efforts, we performed DE analysis on the eight public scRNA-seq datasets presented in Table **1**  Supplementary Data 1
Genes (14): BGN CALD1 COL1A1 COL1A2 COL3A1 COL4A1 COL4A2 COL6A3 IGF2 NOTCH3 PRKG1 RGS5 SPARC VIM

Column: 42003_2022_4093_MOESM3_ESM.csv--Cao2020_Squamous_epithelial_cells
Caption: efforts, we performed DE analysis on the eight public scRNA-seq datasets presented in Table **1**  Supplementary Data 1
Genes (14): ANXA1 AQP3 CSMD1 DSP ELF3 EZR HSPB1 IGF2 KRT13 KRT19 PARD3 PERP RAB11FIP1 S100A6

Column: 42003_2022_4093_MOESM3_ESM.csv--Cao2020_STC2_TLX1_positive_cells
Caption: efforts, we performed DE analysis on the eight public scRNA-seq datasets presented in Table **1**  Supplementary Data 1
Genes (14): BGN COL1A1 COL1A2 COL3A1 COL4A1 COL4A2 HBA2 HBB HBG2 IGF2 IGFBP7 MARCKS SPARC VIM

Column: 42003_2022_4093_MOESM3_ESM.csv--Cao2020_Stellate_cells
Caption: efforts, we performed DE analysis on the eight public scRNA-seq datasets presented in Table **1**  Supplementary Data 1
Genes (14): ALB CCBE1 COL25A1 DACH1 GPC6 HBA2 HBG2 HGF HHIP IGFBP3 NR1H4 PCDH9 RBMS3 RELN

Column: 42003_2022_4093_MOESM3_ESM.csv--Cao2020_Stromal_cells
Caption: efforts, we performed DE analysis on the eight public scRNA-seq datasets presented in Table **1**  Supplementary Data 1
Genes (14): COL1A1 COL1A2 COL3A1 COL5A1 COL5A2 COL6A2 DCN GPC3 IGF2 POSTN PRKG1 SPARC TSHZ2 VCAN

Column: 42003_2022_4093_MOESM3_ESM.csv--Cao2020_Sympathoblasts
Caption: efforts, we performed DE analysis on the eight public scRNA-seq datasets presented in Table **1**  Supplementary Data 1
Genes (14): AGBL4 CACNA2D3 CCSER1 CHGA CHGB DBH DLC1 DLK1 DPP6 FGF14 NALF1 RGS5 ROBO1 UNC5C

Column: 42003_2022_4093_MOESM3_ESM.csv--Cao2020_Syncytiotrophoblasts_and_villous_cytotrophoblasts
Caption: efforts, we performed DE analysis on the eight public scRNA-seq datasets presented in Table **1**  Supplementary Data 1
Genes (15): ARL15 EGFR FBN2 KANK1 LGR5 MPP7 MSI2 PEG10 RASA1 RBM47 RHOBTB1 SEMA6D SVEP1 TENM3 ZFAT

Column: 42003_2022_4093_MOESM3_ESM.csv--Cao2020_Thymic_epithelial_cells
Caption: efforts, we performed DE analysis on the eight public scRNA-seq datasets presented in Table **1**  Supplementary Data 1
Genes (14): ATP10B COL27A1 DPP6 FAM163A FRMD4A GPHN PRKG1 PRSS16 PTPRT RBMS3 ROBO2 SLIT3 SNX29 TBATA

Column: 42003_2022_4093_MOESM3_ESM.csv--Cao2020_Thymocytes
Caption: efforts, we performed DE analysis on the eight public scRNA-seq datasets presented in Table **1**  Supplementary Data 1
Genes (14): APBB1IP ARHGAP15 BCL11B CALN1 CD247 IKZF2 LDLRAD4 LEF1 RUNX1 SATB1 TCF12 TCF7 TFDP2 THEMIS

Column: 42003_2022_4093_MOESM3_ESM.csv--Cao2020_Trophoblast_giant_cells
Caption: efforts, we performed DE analysis on the eight public scRNA-seq datasets presented in Table **1**  Supplementary Data 1
Genes (14): ADAM12 AFF1 CGA CSH1 CSH2 CYP19A1 FBLN1 GDF15 KISS1 PAPPA PAPPA2 SVEP1 TFPI2 TGM2

Column: 42003_2022_4093_MOESM3_ESM.csv--Cao2020_Unipolar_brush_cells
Caption: efforts, we performed DE analysis on the eight public scRNA-seq datasets presented in Table **1**  Supplementary Data 1
Genes (14): ANK3 CACNA2D1 CCSER1 ERBB4 GALNTL6 GRIA2 KIRREL3 LRP1B NLGN1 NRXN1 PCDH9 PTPRD STXBP5L UNC5C

Column: 42003_2022_4093_MOESM3_ESM.csv--Cao2020_Ureteric_bud_cells
Caption: efforts, we performed DE analysis on the eight public scRNA-seq datasets presented in Table **1**  Supplementary Data 1
Genes (15): CCSER1 COBLL1 DACH1 EGR1 GATA3 IMMP2L KIAA1217 MECOM MYO6 NAALADL2 PAX8 PKHD1 SDK1 SLC8A1 SLIT2

Column: 42003_2022_4093_MOESM3_ESM.csv--Cao2020_Vascular_endothelial_cells
Caption: efforts, we performed DE analysis on the eight public scRNA-seq datasets presented in Table **1**  Supplementary Data 1
Genes (15): A2M APLNR COL4A1 COL4A2 EMCN EPAS1 FLT1 HSPG2 IGFBP7 KDR LDB2 PTPRB PTPRM SPTBN1 TCF4

Column: 42003_2022_4093_MOESM3_ESM.csv--Cao2020_Visceral_neurons
Caption: efforts, we performed DE analysis on the eight public scRNA-seq datasets presented in Table **1**  Supplementary Data 1
Genes (15): ANK2 CNTN5 DPYSL3 ELAVL4 GAP43 LSAMP MAP1B NCAM1 PLXNA4 PRPH RBFOX1 RBMS3 STMN2 SYT1 TUBA1A

Column: 42003_2022_4093_MOESM3_ESM.csv--TabulaSapiens_acinar_cell_of_salivary_gland
Caption: efforts, we performed DE analysis on the eight public scRNA-seq datasets presented in Table **1**  Supplementary Data 1
Genes (15): AZGP1 CA6 HTN1 HTN3 PIP PRB1 PRB2 PRB3 PRB4 PRH1 PRH2 SLPI SMR3B STATH ZG16B

Column: 42003_2022_4093_MOESM3_ESM.csv--TabulaSapiens_adventitial_cell
Caption: efforts, we performed DE analysis on the eight public scRNA-seq datasets presented in Table **1**  Supplementary Data 1
Genes (15): APOD C1R C1S C3 CFD DCN FBLN1 FSTL1 GPX3 IGFBP6 MGP MMP2 PLA2G2A SERPINF1 SERPING1

Column: 42003_2022_4093_MOESM3_ESM.csv--TabulaSapiens_alpha-beta_T_cell
Caption: efforts, we performed DE analysis on the eight public scRNA-seq datasets presented in Table **1**  Supplementary Data 1
Genes (15): AIF1 CYBB FCN1 GNLY H1-4 HBA1 HBA2 HBB LYZ MNDA MS4A6A RIPOR2 S100A12 TNFSF13B VCAN

Column: 42003_2022_4093_MOESM3_ESM.csv--TabulaSapiens_B_cell
Caption: efforts, we performed DE analysis on the eight public scRNA-seq datasets presented in Table **1**  Supplementary Data 1
Genes (14): BANK1 BTG1 CD37 CD52 CD74 CD79A CD83 CXCR4 HLA-DPA1 HLA-DPB1 HLA-DRA IRF8 KLF2 MS4A1

Column: 42003_2022_4093_MOESM3_ESM.csv--TabulaSapiens_basal_cell
Caption: efforts, we performed DE analysis on the eight public scRNA-seq datasets presented in Table **1**  Supplementary Data 1
Genes (14): AQP3 DSP GSTP1 KRT13 KRT14 KRT15 KRT17 KRT19 KRT5 KRT6A PERP S100A2 SFN TACSTD2

Column: 42003_2022_4093_MOESM3_ESM.csv--TabulaSapiens_basal_cell_of_prostate_epithelium
Caption: efforts, we performed DE analysis on the eight public scRNA-seq datasets presented in Table **1**  Supplementary Data 1
Genes (15): ATF3 CLDN4 CLU CYP4F8 GSTP1 KRT19 KRT7 PDK4 PGC PIP SELENOP SEMG1 SEMG2 TCEAL4 WFDC2

Column: 42003_2022_4093_MOESM3_ESM.csv--TabulaSapiens_basophil
Caption: efforts, we performed DE analysis on the eight public scRNA-seq datasets presented in Table **1**  Supplementary Data 1
Genes (15): CD69 CPA3 FCER1G GATA2 HPGDS KIT LTC4S MS4A2 PLIN2 RHEX SRGN TPSAB1 TPSB2 VIM VWA5A

Column: 42003_2022_4093_MOESM3_ESM.csv--TabulaSapiens_bladder_urothelial_cell
Caption: efforts, we performed DE analysis on the eight public scRNA-seq datasets presented in Table **1**  Supplementary Data 1
Genes (15): CLDN4 DHRS2 ELF3 GDF15 GPX2 KRT13 KRT19 LCN2 PSCA S100P SNCG SPINK1 TACSTD2 TMPRSS4 VSIG2

Column: 42003_2022_4093_MOESM3_ESM.csv--TabulaSapiens_blood_vessel_endothelial_cell
Caption: efforts, we performed DE analysis on the eight public scRNA-seq datasets presented in Table **1**  Supplementary Data 1
Genes (22): ACKR1 ACTG1 ADAM15 CD59 CLDN5 ECSCR EGFL7 EHD4 FKBP1A HYAL2 NME1 NPDC1 PDLIM1 PRSS23 RAMP2 RASIP1 SELENON SFTPA1 SFTPA2 SFTPC VWF YBX1

Column: 42003_2022_4093_MOESM3_ESM.csv--TabulaSapiens_bronchial_smooth_muscle_cell
Caption: efforts, we performed DE analysis on the eight public scRNA-seq datasets presented in Table **1**  Supplementary Data 1
Genes (15): ACTA2 CALD1 CSRP1 DSTN IGFBP7 LMOD1 MYH11 MYL6 MYL9 PPP1R14A SOD3 SPARCL1 TAGLN TPM1 TPM2

Column: 42003_2022_4093_MOESM3_ESM.csv--TabulaSapiens_capillary_endothelial_cell
Caption: efforts, we performed DE analysis on the eight public scRNA-seq datasets presented in Table **1**  Supplementary Data 1
Genes (15): A2M AQP1 CAV1 CD36 CLDN5 EPAS1 FABP4 IFI27 IFITM3 MT2A NHERF2 PECAM1 SPARCL1 TIMP3 VWF

Column: 42003_2022_4093_MOESM3_ESM.csv--TabulaSapiens_cardiac_endothelial_cell
Caption: efforts, we performed DE analysis on the eight public scRNA-seq datasets presented in Table **1**  Supplementary Data 1
Genes (16): CAV1 CAVIN2 CD59 ENG EPAS1 F8 FLT1 GNG11 ID1 IFI27 IFITM3 MYL7 NHERF2 STOM TMSB10 VWF

Column: 42003_2022_4093_MOESM3_ESM.csv--TabulaSapiens_cardiac_muscle_cell
Caption: efforts, we performed DE analysis on the eight public scRNA-seq datasets presented in Table **1**  Supplementary Data 1
Genes (51): ACTC1 ATP5MC1 ATP5MC3 ATP5ME ATP5MF ATP5MJ ATP5MK ATP5PF BEX3 CHCHD10 COX5A COX5B COX6B1 COX6C COX7B COX7C COX8A COXFA4 CSRP3 EEF1A2 ENO3 GAPDH HSPB7 LAD1 MDH1 MDK MIF MYH6 MYL3 MYL4 MYL6 MYL7 MYL9 NDUFB1 NDUFS6 NKX2-5 PHPT1 PLN PRDX2 SELENOW SLC25A3 SLC25A4 SMPX SRP14 TNNC1 TNNI1 TNNT2 TPI1 TPM1 TTN UQCR10

Column: 42003_2022_4093_MOESM3_ESM.csv--TabulaSapiens_CD141-positive_myeloid_dendritic_cell
Caption: efforts, we performed DE analysis on the eight public scRNA-seq datasets presented in Table **1**  Supplementary Data 1
Genes (15): AREG CD74 CD83 CPVL CST3 HLA-DPA1 HLA-DPB1 HLA-DQA1 HLA-DRA HLA-DRB1 LYZ RGS1 SAT1 SRGN TMSB4X

Column: 42003_2022_4093_MOESM3_ESM.csv--TabulaSapiens_CD1c-positive_myeloid_dendritic_cell
Caption: efforts, we performed DE analysis on the eight public scRNA-seq datasets presented in Table **1**  Supplementary Data 1
Genes (15): AREG CD74 CXCL8 EREG FTH1 HLA-DPA1 HLA-DPB1 HLA-DQA1 HLA-DRA HLA-DRB1 LYZ SAT1 SRGN THBS1 TIMP1

Column: 42003_2022_4093_MOESM3_ESM.csv--TabulaSapiens_CD4-positive_helper_T_cell
Caption: efforts, we performed DE analysis on the eight public scRNA-seq datasets presented in Table **1**  Supplementary Data 1
Genes (15): BCL11B BTG1 CD3D CD3E CD69 CXCR4 ETS1 IL32 IL7R JUNB PIK3IP1 SARAF TCF7 TSC22D3 ZFP36L2

Column: 42003_2022_4093_MOESM3_ESM.csv--TabulaSapiens_CD4-positive_alpha-beta_memory_T_cell
Caption: efforts, we performed DE analysis on the eight public scRNA-seq datasets presented in Table **1**  Supplementary Data 1
Genes (14): BCL11B BTG1 CD3D CD3E CD52 CD69 CXCR4 IL32 IL7R PTPRC SARAF TSC22D3 TXNIP ZFP36L2

Column: 42003_2022_4093_MOESM3_ESM.csv--TabulaSapiens_CD4-positive_alpha-beta_T_cell
Caption: efforts, we performed DE analysis on the eight public scRNA-seq datasets presented in Table **1**  Supplementary Data 1
Genes (15): ARHGDIB ARL4C BTG1 CD2 CD3D CD3E CXCR4 ETS1 IL32 IL7R KLRB1 PTPRC SARAF SRGN SYTL3

Column: 42003_2022_4093_MOESM3_ESM.csv--TabulaSapiens_CD8-positive_alpha-beta_cytokine_secreting_effector_T_cell
Caption: efforts, we performed DE analysis on the eight public scRNA-seq datasets presented in Table **1**  Supplementary Data 1
Genes (15): ARL4C CCL5 CD7 CST7 GNLY GZMA H1-3 H1-4 HBA1 HBA2 HBB HCST KLRD1 NKG7 TXNIP

Column: 42003_2022_4093_MOESM3_ESM.csv--TabulaSapiens_CD8-positive_alpha-beta_cytotoxic_T_cell
Caption: efforts, we performed DE analysis on the eight public scRNA-seq datasets presented in Table **1**  Supplementary Data 1
Genes (15): BTG1 CCL4 CCL5 CD3E CD69 CD8A CST7 CXCR4 DUSP2 GZMK IFITM1 IL32 IL7R NKG7 ZFP36L2

Column: 42003_2022_4093_MOESM3_ESM.csv--TabulaSapiens_CD8-positive_alpha-beta_memory_T_cell
Caption: efforts, we performed DE analysis on the eight public scRNA-seq datasets presented in Table **1**  Supplementary Data 1
Genes (15): BTG1 CCL4 CCL5 CD3D CD3E CD69 CXCR4 DUSP2 GZMA GZMK IL32 NKG7 PTPRC SRGN ZFP36L2

Column: 42003_2022_4093_MOESM3_ESM.csv--TabulaSapiens_CD8-positive_alpha-beta_T_cell
Caption: efforts, we performed DE analysis on the eight public scRNA-seq datasets presented in Table **1**  Supplementary Data 1
Genes (15): BTG1 CCL4 CCL5 CD2 CD3D CD3E CD3G CD8A CXCR4 IL32 IL7R KLRD1 PTPRC SRGN SYTL3

Column: 42003_2022_4093_MOESM3_ESM.csv--TabulaSapiens_cell_of_skeletal_muscle
Caption: efforts, we performed DE analysis on the eight public scRNA-seq datasets presented in Table **1**  Supplementary Data 1
Genes (50): ACTA1 ACTA2 ACTG2 ADRA2C AOPEP BMPR1A CAVIN3 CNN1 COX7A1 CYTH3 DES DMPK DMTN FHL1 HABP4 HSPB7 IRAG1 ITGA8 KANK2 KCNMB1 LAMA4 LMOD1 MAP1B MSRB3 MYH11 MYLK NCS1 NEXN NRN1 P2RX1 PCP4 PDLIM7 PGM5 PINX1 PKD2 PLN PPP1R14A RAMP1 RERG SMTN SYNM SYNPO2 TAGLN TCF7L1 TGFB1I1 TMOD1 TNFRSF12A TPM2 TTLL7 ZHX2

Column: 42003_2022_4093_MOESM3_ESM.csv--TabulaSapiens_ciliated_cell
Caption: efforts, we performed DE analysis on the eight public scRNA-seq datasets presented in Table **1**  Supplementary Data 1
Genes (44): ABCA13 CAPS CCDC146 CCDC17 CCDC78 CDHR3 CFAP144 CFAP157 CFAP251 CFAP43 CIBAR2 CIMAP1B CIMAP3 CIMIP1 DNAAF1 DNAH12 DNAH5 DNALI1 DRC3 EFHC1 ELF3 ERICH3 FANK1 LCN2 LDLRAD1 LRRC23 LRRC46 LRRIQ1 MS4A8 MUC16 MUC4 NEK10 NPHP1 RP1 RSPH1 SLC44A4 SPMIP6 STK33 TMC5 TMEM190 TPPP3 TSPAN1 WFDC2 ZMYND10

Column: 42003_2022_4093_MOESM3_ESM.csv--TabulaSapiens_ciliated_epithelial_cell
Caption: efforts, we performed DE analysis on the eight public scRNA-seq datasets presented in Table **1**  Supplementary Data 1
Genes (125): AGR3 AK7 AKAP19 ANAPC4 ARL3 ASRGL1 ATP5IF1 B9D2 C11orf16 C21orf58 CADM1 CAPS CAPSL CCDC146 CCDC170 CCDC78 CD164L2 CD24 CDHR3 CDS1 CFAP144 CFAP210 CFAP276 CFAP298 CFAP300 CFAP36 CFAP53 CFAP73 CFAP90 CIB1 CIBAR2 CIMAP1B CIMAP3 CIMIP1 CKB CLDN3 CLXN CP CTXN1 DCDC2 DMKN DNAAF1 DNAAF11 DNAH10 DNAH12 DNAH9 DNAI2 DNAJB13 DNALI1 DPCD DRC3 DYNC2H1 DYNLRB2 DYNLT2B ELF3 ENDOG EPCAM EYA2 FAIM FAM174A FAM227A FHAD1 FOXJ1 FRMPD2 HOATZ HOMER2 HOXB6 IFI27 IFT22 IFT27 IFT43 IFT57 IFTAP LRRC23 LRRC46 LRRIQ1 MAPK10 MDK MLF1 MMP11 MORN2 MORN5 MRLN MS4A8 NEK5 NICOL1 NME5 NPHP1 NUDC NXNL2 ODAD1 PCSK1N PGR PIERCE1 PLPP2 PLPPR3 PPIL6 PRDX5 PRR29 QPRT RABL2B RIIAD1 ROPN1L RP1 RRAD RSPH1 SCGB2A1 SMIM22 SOX17 SPA17 SPAG1 SPAG16 SPATA18 SPMIP6 ST3GAL6 STK33 STX18 TMEM190 TPPP3 TSPAN1 TUBA4B TUBB4B WDR54 WFDC2 ZMYND10

Column: 42003_2022_4093_MOESM3_ESM.csv--TabulaSapiens_classical_monocyte
Caption: efforts, we performed DE analysis on the eight public scRNA-seq datasets presented in Table **1**  Supplementary Data 1
Genes (15): AIF1 CD163 COTL1 CTSS FCER1G FCN1 LST1 LYZ MNDA S100A12 S100A4 S100A8 S100A9 TYROBP VCAN

Column: 42003_2022_4093_MOESM3_ESM.csv--TabulaSapiens_club_cell
Caption: efforts, we performed DE analysis on the eight public scRNA-seq datasets presented in Table **1**  Supplementary Data 1
Genes (15): ADIRF CYB5A ELF3 KRT19 KRT7 NEDD4L PIGR RNASE1 SCGB1A1 SCGB3A1 SCGB3A2 SFTPB SFTPC SLPI WFDC2

Column: 42003_2022_4093_MOESM3_ESM.csv--TabulaSapiens_common_myeloid_progenitor
Caption: efforts, we performed DE analysis on the eight public scRNA-seq datasets presented in Table **1**  Supplementary Data 1
Genes (13): ANP32B CA1 CDK6 DUT H4C3 HMGB1 HMGN2 HNRNPA1 LDHB NPM1 SOX4 SPN STMN1

Column: 42003_2022_4093_MOESM3_ESM.csv--TabulaSapiens_conjunctival_epithelial_cell
Caption: efforts, we performed DE analysis on the eight public scRNA-seq datasets presented in Table **1**  Supplementary Data 1
Genes (15): ALDH3A1 ANXA1 AQP3 CLDN4 CLU F3 FABP5 KLF5 KRT13 KRT19 KRT5 PERP PHLDA2 SFN TACSTD2

Column: 42003_2022_4093_MOESM3_ESM.csv--TabulaSapiens_connective_tissue_cell
Caption: efforts, we performed DE analysis on the eight public scRNA-seq datasets presented in Table **1**  Supplementary Data 1
Genes (15): APOD C1R C1S COL1A2 COL3A1 COL6A2 DCN FBLN1 GPX3 IGFBP5 MGP MMP2 MT2A SERPING1 SPARCL1

Column: 42003_2022_4093_MOESM3_ESM.csv--TabulaSapiens_corneal_epithelial_cell
Caption: efforts, we performed DE analysis on the eight public scRNA-seq datasets presented in Table **1**  Supplementary Data 1
Genes (105): ADIRF ALDH1A1 ALDH3A1 ANXA2 APOBEC3A ASPH BAG1 BCL2L13 C19orf33 C1orf116 C6orf132 CAMK2N1 CAST CCND1 CDH1 CDKN2B CLCA2 CLDN1 CLDN4 CLDN7 CLU COL17A1 CRTAC1 CSRP2 CTNND1 CTSV CXCL14 DAPL1 DENND2C DSC2 DSC3 DSG1 DSG3 DSP ELF3 EMP1 ENO1 EPHA2 ERICH5 EVPL EZR F11R FA2H FABP5 FGFBP1 FGFR3 FRMD4B FXYD3 GJA1 GJB2 GJB6 GPRC5A GSTP1 HSPB1 IL18 IL1A IL1RN IRF6 ITPKC JUP KLF5 KRT12 KRT3 KRT5 LGALSL LMO7 LYPD3 MAL MAL2 MGARP MPZL2 MUC15 MYH14 NECTIN4 NQO1 NR1D1 PAX6 PERP PHLDA2 PKP1 PPP1R14C RAP2B RGS12 RND3 S100A4 S100A6 SACK1A SCIN SDC1 SERPINB5 SFN SLC20A1 SLC2A1 SUCO SYT8 TACSTD2 TGFBI TKT TMPRSS4 TRIM29 TRIM36 TUFT1 UPK1B WEE1 ZNF750

Column: 42003_2022_4093_MOESM3_ESM.csv--TabulaSapiens_dendritic_cell
Caption: efforts, we performed DE analysis on the eight public scRNA-seq datasets presented in Table **1**  Supplementary Data 1
Genes (15): AREG CD1C CD74 FCER1A FCER1G HLA-DMA HLA-DPA1 HLA-DPB1 HLA-DQB1 HLA-DRA LYZ S100B SRGN TMSB4X TYROBP

Column: 42003_2022_4093_MOESM3_ESM.csv--TabulaSapiens_DN1_thymic_pro-T_cell
Caption: efforts, we performed DE analysis on the eight public scRNA-seq datasets presented in Table **1**  Supplementary Data 1
Genes (15): BTG1 CCL4 CCL5 CD2 CD3D CD3E CD69 CXCR4 DUSP2 ETS1 IL32 IL7R SRGN TNFAIP3 ZFP36L2

Column: 42003_2022_4093_MOESM3_ESM.csv--TabulaSapiens_DN3_thymocyte
Caption: efforts, we performed DE analysis on the eight public scRNA-seq datasets presented in Table **1**  Supplementary Data 1
Genes (12): BCL11B BTG1 CD3D CD3E CD48 CD52 CD69 CXCR4 EEF1B2 IL7R KLF2 NOP53

Column: 42003_2022_4093_MOESM3_ESM.csv--TabulaSapiens_DN4_thymocyte
Caption: efforts, we performed DE analysis on the eight public scRNA-seq datasets presented in Table **1**  Supplementary Data 1
Genes (51): ANP32B ATAD2 ATAD5 BIRC5 BLM BRCA1 BUB1 CD38 CDCA7 CDT1 CENPF CLSPN DEK DNAJC9 DNMT1 DTL DUT EZH2 FANCI FEN1 H1-5 H2AZ2 HELLS HMGB1 HMGB2 HMGN2 HNRNPD LMNB1 MCM3 MCM4 MCM5 MKI67 NCAPD3 NCAPH NSD2 PTTG1 RAD51AP1 RRM1 RRM2 SHCBP1 SHMT2 SMC2 SMC4 STMN1 TACC3 TMPO TOP2A TPX2 TUBA1B TUBB TYMS
